Paper: PMC5155088
Gene lists read by software from the paper's tables and supplementary files (Rummagene). Names were converted to human gene symbols, whatever the organism studied; row order is not kept.

Column: MI2016-4395276.nxml--Unnamed_0
Caption: that IL17A high levels increased the chance to have moderate-severe disease as shown in **Table 4**  Association of transcripts expression and disease activityaIL22RORCFOXP3IL17AIL36AIL33IL8
Genes (9): CXCL8, FOXP3, IFNG, IL10, IL17A, IL22, IL33, IL36A, RORC

Column: MI2016-4395276.nxml--PASI_score
Caption: that IL17A high levels increased the chance to have moderate-severe disease as shown in **Table 4**  Association of transcripts expression and disease activityaIL22RORCFOXP3IL17AIL36AIL33IL8
Genes (6): CXCL8, FOXP3, IL22, IL33, IL36A, RORC
